Source: Rummagene, which extracts columns of genes from supplementary tables. Genes are given as human symbols even where the study used another organism, and not in the table's order.

Genes (20): CXCR4 CD80 CD4 CD14 SELL IL10 PTPRC NT5E IL6 CD44 CD19 MRC1 NCR1 IL17A CD69 SDC1 IL2 CD68 CSF1R IL4
Column: 41598_2020_69327_MOESM1_ESM.xlsx-Antibodies-Markers_used_for_Clustering
Caption: Supplementary information 1

Genes (19): SDC1 CD14 CD44 CD69 NT5E NCR1 CXCR4 MRC1 PTPRC IL2 CD80 IL17A IL6 CSF1R SELL CD68 CD19 IL10 IL4
Column: 41598_2020_69327_MOESM1_ESM.xlsx-Antibodies-Unnamed_1
Caption: Supplementary information 1

Genes (17): IL17A SDC1 NCR1 IL4 CD14 CD80 CD44 CSF1R IL10 IL2 CD68 MRC1 IL6 CXCR4 NT5E SELL CD69
Column: 41598_2020_69327_MOESM1_ESM.xlsx-Antibodies-Unnamed_2
Caption: Supplementary information 1

Paper: PMC7414860
